Paper: PMC11264951
Source: Rummagene, which extracts columns of genes from supplementary tables. Genes are given as human symbols even where the study used another organism, and not in the table's order.

Column: 13059_2024_3332_MOESM12_ESM.xlsx-Antibodies-Supplementary_Table_S11_Antibodies_used_for_immunohistochemistry_and_immunoblot_in_this_study
Genes (16): ZBTB16, GAPDH, RBM46, ALKBH5, WT1, METTL16, STRA8, DDX4, SF3B1, METTL3, YTHDC2, MEIOC, SF3B3, YTHDF2, METTL14, SYCP3
